Paper: PMC9013292
Gene lists read by software from the paper's tables and supplementary files (Rummagene). Names were converted to human gene symbols, whatever the organism studied; row order is not kept.

Column: BMRI2022-4995874.nxml--Gene_symbol
Caption: genes were present, the LASSO Cox model could achieve its best state (Figure 3(b)). **Table 2**  Immune-related prognostic genes with risk coefficient obtained from LASSO Cox regression modelBTKCCR6S100A10SEMA3CGPISCG2TNFRSF11ACCL20DKK1
Genes (9): BTK, CCL20, CCR6, DKK1, GPI, S100A10, SCG2, SEMA3C, TNFRSF11A
